Paper: PMC2797807
Gene lists read by software from the paper's tables and supplementary files (Rummagene). Names were converted to human gene symbols, whatever the organism studied; row order is not kept.

Column: 1471-2105-10-408-S4.XLS-targetExpwithPrior_bootstrp_pva-mRNA
Caption: 98 miRNA-mRNA interactions were identified at statistically significant level. They comprise 6 miRNAs and 8**4**  Additional file 4Significant miRNA-mRNA interactions identified by normal BNs. Normal BNs identify 98 statistically significant interactions which comprise 84 unique mRNAs and 6 miRNAs for EMT. miRNA-mRNA pairs, confidence, Pearson's correlation coefficients of miRNA-mRNA pairs within and across sample categories are listed  Click here for file
Genes (325): ABI2 ACTR6 ACVR1 ADAM12 ADAMTS2 ADD3 ADRB2 AGFG2 AGK AKT3 ALDH3B2 AMPH ANK3 ANXA3 ANXA6 AP1S2 AP5S1 APBB1IP APOLD1 ARMC7 ARMC9 ASCC3 ATP2A2 ATP2C1 ATP5F1B ATP5MG ATRN ATXN1 BASP1 BCAR3 BCHE BIRC2 BLZF1 BMX BNC2 BRD4 C1S C1orf50 CASD1 CC2D1A CCDC28B CCN1 CCNG2 CCNO CDC27 CDK17 CDKN2C CENPF CEP170 CGA CHD9 CHRDL1 CHST2 CHST7 CKS2 CLASP1 CLASP2 CLCC1 CNOT3 CNTLN COA4 COL15A1 COL7A1 COPS8 COQ4 COX7C CPS1 CROT CSF1 CSF3R CSNK1E CTBP2 CXADR DACT1 DENND5A DHRS1 DIXDC1 DKK3 DNAJB4 DNAJC8 DOCK10 DOCK4 DPY19L1 DUSP1 DZIP1 EBNA1BP2 ECI2 ECM1 EFNA1 EIF4A1 EIF4G3 EIF5B ELK3 ENSA EOLA2 EPHX2 ESRP1 ETNK1 ETV5 EWSR1 EXOG EXPH5 EXT1 FAP FBP1 FBXO11 FBXO38 FBXO5 FEZ2 FGFR2 FHOD1 FKBP1B FLNC FN1 FOXA1 GBE1 GEM GGCX GJC1 GLIPR1 GNAI3 GNAS GOT1 GPR176 GPRC5B GRK5 GRTP1 GUCY2D HAS2 HCCS HFE HIVEP2 HLA-DPA1 HNRNPUL2 HS3ST3A1 HSD11B2 ICAM1 IER3IP1 IKBKB IL17RB IL6 IMPA2 ISOC1 ITPR1 JAG2 JUN KBTBD4 KDR KIF18A KLF5 LAMA4 LAMP2 LCP2 LHFPL6 LIMK2 LOX LPIN1 LRCH3 LRRC1 MAGED4 MAK MAP7D1 MAPK13 MED26 MEST MIEF1 MLANA MLYCD MPDZ MPHOSPH9 MREG MRTFA MTARC2 MTCL1 MTCP1 MTMR11 MYBL1 MYH10 MYLK NAT1 NCAPH2 NDN NEIL3 NHERF1 NIPBL NMT2 NOC3L NOVA1 NPC1 NR1H3 NR3C1 NRP1 NSMAF NSMCE4A NVL OCLN OGFOD1 OSTF1 OVOL1 OXNAD1 PATZ1 PCDH9 PCNX4 PDCD10 PDCD4 PDLIM1 PDLIM2 PERP PGM3 PIERCE1 PIK3C3 PIKFYVE PIN1 PIP4K2A PKP3 PLEKHG5 PMM1 PNISR POF1B POGLUT2 POLL POLR3E POT1 PRELID3B PRP4K PRPS1 PSMC3IP PTGER2 PTPN13 PTPN6 PTPRD PTPRU RABGAP1 RABGAP1L RAPGEF2 RASSF3 RBMS1 RCBTB2 RCN1 RDX RFPL3 RFTN1 RLN2 ROBO1 RPS6KA1 RTL8C RUSC2 RWDD3 S100PBP SACS SALL1 SAP30L SCG5 SEC23A SEMA4G SGCE SLC27A2 SLC29A2 SLC35A2 SLC39A9 SLC4A4 SLC6A15 SMARCA1 SMPX SNCA SOX5 SPAG9 SPATA6 SPIN2B SSH3 STK25 SURF1 SYNJ1 TASOR TBC1D15 TCF12 TCF4 TCP11L1 TFIP11 TFPI TGFBI THBD TIAL1 TIMP1 TMEM187 TNC TNFAIP6 TNFRSF11B TNFRSF8 TPD52L1 TRIO TRMT13 TRPM4 TSC22D1 TSPAN13 TSPAN4 TSPYL4 TTC39A TTK TUBB2A TUBB6 UPK3B UPP1 VCAM1 VCAN VIM VKORC1 VLDLR WDR1 WDR19 YRDC YY1 ZBTB14 ZBTB20 ZBTB38 ZCCHC24 ZEB1 ZEB2 ZMYM2 ZNF124 ZNF19 ZNF26 ZNF274 ZNF45 ZNF669

Column: 1471-2105-10-408-S3.XLS-SA-BNs-Unique_Gene
Caption: by SA-BNs, a significant number of mRNAs associate with these EMT functional markers (Table **3**)  Additional file 3The biological functions participated in by identified mRNAs. In the results identified by SA-BNs, a significant number of mRNAs associate with these EMT functional makers (highlighted in the table). It suggests that SA-BNs captured many mRNAs and their interactive miRNAs participating in EMT  Click here for file
Genes (22): BLZF1 BMX CHST2 COL15A1 DKK3 EFNA1 EXT1 FLNC FN1 HAS2 JUN LAMA4 LCP2 MAK OCLN PIKFYVE POLR3E THBD TIMP1 TNFRSF11B VCAM1 ZEB2

Column: 1471-2105-10-408-S3.XLS-Normal_BNs-Unique_Gene
Genes (13): ACVR1 AKT3 ATP2C1 ATRN CEP170 DUSP1 ETV5 GNAS MPDZ NR3C1 NRP1 RDX TNC

Column: 1471-2105-10-408.nxml--Target_gene
Caption: two experimentally supported databases, TarBase V5.0 [44] and miRecords [45]. As shown in Table **2**  Validating targets against TarBase and miRecordsZEB2/SIP1ZEB1/TCF8RERECLOCKTGF-βAGTR1/AT1RBACH-1LDOC1MATR3TM6SF1SOCS-3P63
Genes (7): BACH1 CLOCK LDOC1 MATR3 RERE SOCS3 TM6SF1

Column: 1471-2105-10-408-S2.XLS-Sheet1-mRNA
Caption: 1000 times bootstrapping. Confidences of interactions are estimated accordingly. As a result, we identified **2**  Additional file 2Significant miRNA-mRNA interactions identified by SA-BNs. SA-BNs identify 231 statistically significant interactions which comprise 127 unique mRNAs and 6 miRNAs for EMT. miRNA-mRNA pairs, confidence, Pearson's correlation coefficients of miRNA-mRNA pairs within and across sample categories are listed  Click here for file
Genes (127): ADAM12 ADAMTS2 ADD3 ADRB2 AMPH ARMC7 ARMC9 ASCC3 ATP5F1B ATP5MG BCHE BLZF1 BMX CASD1 CC2D1A CENPF CHD9 CHST2 CNOT3 CNTLN COL15A1 COQ4 COX7C CPS1 CROT CSF3R CSNK1E CTBP2 DACT1 DKK3 DNAJC8 DOCK10 DOCK4 EFNA1 EIF4G3 ELK3 ESRP1 EXPH5 EXT1 FAP FBXO38 FBXO5 FKBP1B FLNC FN1 GGCX GPR176 GUCY2D HAS2 HIVEP2 HLA-DPA1 HS3ST3A1 IL6 IMPA2 ISOC1 ITPR1 JAG2 JUN KBTBD4 KDR LAMA4 LCP2 LIMK2 LOX MAK MAPK13 MLANA MLYCD MPHOSPH9 MTCP1 MTMR11 MYH10 NIPBL NMT2 NSMAF OCLN OSTF1 PATZ1 PCDH9 PCNX4 PDCD10 PDLIM1 PGM3 PIKFYVE PIP4K2A POGLUT2 POLL POLR3E PTPN13 PTPRD PTPRU RABGAP1 RCBTB2 RCN1 RFPL3 RWDD3 S100PBP SALL1 SLC29A2 SLC35A2 SLC4A4 SLC6A15 SOX5 SPIN2B SSH3 SYNJ1 TASOR TBC1D15 TCF4 TCP11L1 TFIP11 THBD TIAL1 TIMP1 TNFAIP6 TNFRSF11B TPD52L1 TSC22D1 TSPAN13 VCAM1 WDR1 YY1 ZEB1 ZEB2 ZNF124 ZNF19 ZNF45
